Paper: PMC7042203
Source: Rummagene, which extracts columns of genes from supplementary tables. Genes are given as human symbols even where the study used another organism, and not in the table's order.

Column: fimmu-11-00060.nxml--Target
Caption: and efficacy for both hematological malignancies and solid tumors, which have shown promising results (**Table 1**)  Current clinical trials of CAR-NK cellsCD33CD19CD7BCMACD22CD19/CD22MUC1HER2NKG2D-LigandROBO1PSMAMesothelin
Genes (9): FOLH1 ERBB2 MUC1 ROBO1 TNFRSF17 CD22 CD33 CD7 CD19
